Gene lists read by software from the paper's tables and supplementary files (Rummagene). Names were converted to human gene symbols, whatever the organism studied; row order is not kept.

Genes (7): BRAF, ERBB2, PIK3CA, POLE, PTEN, RET, SDHA
Column: fonc-15-1531013.nxml-Table_1-Sample

Genes (20): AXL, CDH2, EGFR, FGFR1, HPRT1, MET, MITF, MLANA, MMP2, MMP3, PAX3, RAB27A, SOX10, TBP, TGFB1, TYR, TYRP1, WNT5A, ZEB1, ZEB2
Column: DataSheet1.docx-0-Gene

Paper: PMC12313697
